Paper: PMC5052056
Gene lists read by software from the paper's tables and supplementary files (Rummagene). Names were converted to human gene symbols, whatever the organism studied; row order is not kept.

Column: supp_gr.201574.115_Supplemental_Table_S9.xls-Sheet1-Factors; supp_gr.201574.115_Supplemental_Table_S9.xls-Sheet1-Factors_1
Caption: Supplemental Material
Genes (8): FOXA1, E2F1, KDM6A, EZH2, RAD21, FOXM1, AR, KDM1A

Column: supp_gr.201574.115_Supplemental_Table_S5.xls-Sheet1-TF_CR
Caption: Supplemental Material
Genes (2234): TAF9B, ZNF282, HOXB1, PTK2, ASB11, DRAP1, PHF12, LMO1, FMR1, NME6, DNMT3A, SIRT6, NEK1, ZNF333, MAPKAPK3, PIR, HOXB6, CEBPD, MLLT3, TOPORS, ZNF423, IGF1R, TCF12, DLX3, GUCY2F, SCYL3, YBX2, RSKR, PBX2, EOMES, TBX20, NCOA4, MAP2K5, FXR2, RUVBL2, TGFBR2, GTF2E1, ANKRD53, ZNF454, CHAF1A, PRKD3, EYA2, LHX2, BMPR2, GTF2E2, MYLK3, EHMT2, TEAD4, ZNF558, PURA, AFF3, FOXI1, FOSB, FHL2, PRKD2, EPHB6, TNNI3K, BCL11B, MATR3, THAP7, ANKRD6, PDLIM1, TEAD1, CREB3L3, ANKRD42, FXR1, TSC22D2, TNIK, TAF1B, ABT1, SAP30BP, HES1, ZFY, BRD8, PRDM2, ENO1, YES1, ZFP28, TLE1, DYRK4, ZIC3, TAL2, SAFB2, MAP3K11, ZNF251, NR2E3, MAFB, ZFP36L1, CREM, MLLT1, HOXA5, KLF11, TRIB3, ACVRL1, PAK1, UTF1, TBK1, FOXJ1, HOXC11, DYRK2, ZNF563, PBXIP1, GLI2, FBXO7, SOX6, RBM15B, MYOCD, ZNF580, NEIL2, ZBTB1, ZNF215, ZNF583, FGFR1, DDIT3, GATAD2B, PRKCH, SOX11, MYOD1, ZNF266, HCFC1, RUNX3, ZFP36L2, ESPL1, CHD8, ZNF653, DMTF1, ZFPM1, MCM3, H1-6, FOXJ2, EYA3, PHF21B, PSKH1, CDK15, ZNF347, RBM7, ZNF646, RUNX1, ZNF235, CREBBP, EPHA3, SMARCA5, BCL6B, HOXA9, IRAK2, CAMK2A, CAMK1G, ZNF433, HESX1, POU6F1, NEK9, POLR2G, BRAF, SPO11, CRTC1, FIGLA, POLR3D, ZNF566, PDLIM4, PHF23, CHD4, WNK1, VSX1, HOXC9, NKX2-8, SMARCD2, MLLT6, SP2, ETV5, OVOL2, IRF3, ZNF655, ZNF117, FCMR, ZBTB2, EMX1, NRL, ZNF169, ELF3, PDK3, SIX1, TSSK4, TYK2, HOXA1, KLF13, GATAD1, SETBP1, HMBOX1, MAST3, GUCY2C, NKRF, RIPK1, DOT1L, PAWR, NOTCH4, PRDM7, TBX10, TET1, POU1F1, SMARCAD1, ZNF20, SUV39H2, MYCN, SIX3, ANKRA2, SATB2, ERN1, LMO3, SMC4, TAF5L, ZNF197, BAZ2B, ALPK2, ZMYND11, AMHR2, BUD31, FGFR2, MAPK6, SMARCD1, POLR2F, CDK9, JAK1, CDK3, RBBP4, STK32C, KLF16, IRX4, HOXA11, MED12, TFCP2L1, HIVEP3, NSMCE3, ZNF195, ZNF432, KHDRBS1, PGBD1, DIDO1, SAFB, OTX2, ZNF644, GRK2, CDK11B, SMYD1, ZNF638, RAD54B, BARD1, ZNF275, TTF2, SPDEF, RFXANK, SRC, TRIB1, KLF3, ZNF253, NFIC, HMX1, CTNNB1, POU2F1, DDB1, DDX20, OTX1, NAP1L4, TAF1L, TRIM32, ZNF230, ATF7, ZNF606, COQ8A, SALL1, AURKA, MXD1, CSNK1E, ZBTB38, HOXC5, PBK, ZNF670, BLZF1, ALK, KLF4, RNF6, DAB2, HDAC8, SUPT4H1, SNAPC2, VRK1, NEK10, AEBP1, TLX3, NKX2-5, CLK1, CHD7, ZBTB37, NR5A1, TYRO3, ZNF586, POLR1B, GATAD2A, POLR1A, ABTB1, TCEA1, STK24, BMAL1, PAX7, HES2, SOX2, TCOF1, EAF1, ZNF12, HIPK3, LIMK2, NRF1, NR1D2, FLT1, FOXP1, NRIP1, SOX8, DLX6, MKNK1, CSNK1A1, RFX4, EEF2K, HOXC6, DAPK1, CDK10, SCYL1, NFKB2, PRKD1, BCL3, ZNF132, ZNF85, ZNF133, POLR2J2, SRY, HOXD1, ZNF25, ZNF445, NCOA1, OLIG1, EHF, WNK3, PITX3, NR0B1, HDAC6, HDAC2, TRIP6, GRK6, ZNF611, IKZF1, ANKK1, PTK2B, NSD3, ZNF184, MYNN, POLR1D, TNK2, NEK6, EZH2, POLR1C, HIF1AN, ANKS1A, NR1I3, ACVR1, PARP1, TFAP2B, NR2E1, SOX13, STK25, ZNF180, TFAP2A, FER, LRRK1, CSDC2, COQ8B, NFATC2, FHL5, PDK2, CBX4, MAFK, ZNF268, SNW1, TBC1D2B, TGIF2LY, HOXC4, ZNF18, SLK, LMX1A, MYBBP1A, E2F1, SIM2, BUB1, TTBK2, FOXK2, NOTCH3, HSF2, EPHA10, INSM2, WNK4, PRKACB, HIVEP2, NEK7, ZNF418, MTF1, PRKCI, ZBTB34, HSF2BP, TFPT, BLVRA, PRDM4, ZNF486, SFMBT1, ZNF45, MEN1, SGK3, FOXD2, BARX2, NEK2, TBX2, TFDP2, BCL6, STAT5B, TOX, HMGN3, AHCTF1, SMARCC2, POLR1E, PAX2, EPHA7, MAPK9, NR4A3, ATR, HR, ESX1, SOX5, RPS6KA3, SIX6, TAF1A, EEF1A1, L3MBTL3, POLR2J, HOXA6, HBP1, OXSR1, TAF15, CRABP2, MAF1, ZHX2, CSNK1G2, ZDHHC1, BCOR, ATF3, ZNF440, IRX3, KDM4A, ZNF219, TAF1, ARID1A, ZNF77, ZNF225, PPARGC1A, SIRT2, ZNF560, ATF2, FOXN1, ZNF480, EMX2, H2BC9, HOXD13, NEK8, ZNF581, ZNF384, TBX15, CREB5, CDK7, NFKBIZ, ZNF236, DYRK1B, SIX5, EGR4, ZIC1, TFAP2C, UBP1, SMURF2, MXD4, HDAC3, GTF3C3, VGLL1, GUCY2D, TBCK, TBR1, ZNF331, ZNF14, HIC1, CHD5, CAMK2D, ZNF90, GASK1A, ZNF615, POU4F3, LMTK2, HNRNPL, PRDM6, TRIM29, TBX5, ZNF396, BATF, BCR, HOXB7, LEF1, IVNS1ABP, FES, MAST2, DEDD, CNOT8, AKT1, CSK, SMARCA1, SUPT3H, EPHA6, ZNF592, ZBTB7B, LIMD1, NANOG, SSX2, PPARGC1B, E2F5, HOXD8, IRAK4, FUBP3, MLKL, ZBTB9, ZNF491, MCM7, NEUROG2, NAB1, MARK1, APBB1, SNAPC1, ZBTB33, NUAK1, TARBP2, AURKC, HELZ, SREBF2, HEYL, MAP3K6, ASB12, FGFR4, HDAC10, TAF1C, NME3, BRDT, MARK4, HIVEP1, BCLAF1, TGIF2LX, ALPK3, ACVR1C, DAZAP2, RYK, MAP2K4, NME2, HIF1A, HMGN4, CBFA2T3, EIF2AK1, FGR, WWP1, SEC14L2, ZNF91, ZDHHC15, TBX18, HDAC11, SOX12, ZNF589, HOXB13, HMGB3, MNDA, DMRTC2, NKX6-1, IFI16, CAMK4, ZNF213, ESRRA, PRKCA, TEAD2, MAPK15, POLR2L, RBBP5, UBTF, CTDSPL, PHF20, MAP3K14, RNF141, GRK7, IGHMBP2, CBX6, DDB2, CNOT6L, SIM1, H1-0, ASCC3, PPARA, ZNF555, ZNF398, FLI1, ERF, ZBTB26, HLF, ZNF345, ZNF80, PRKCB, MYLK2, MYEF2, NEUROG3, ZNF214, KSR2, NTRK2, UPF1, STK38L, FAM20C, ZNF354B, SMC3, STK32A, LHX6, ZNF224, MCM8, PRKCD, ZNF570, NEK5, ROS1, NFATC4, ZNF93, PRKDC, BUB1B, MEOX2, CHD1, ASCC2, ASB15, ETV3, NKX6-2, IRX6, SS18L1, FOSL2, TEK, TSC22D3, AURKB, PITX1, NFXL1, TLE3, ZNF512, CLOCK, CSDE1, BARHL1, TRIM25, BRSK2, PHF21A, ZBTB22, SIK1, PLAGL2, KLF1, PIM3, ARNT2, RBM15, CTCFL, JUN, SSBP3, SMG1, TBX6, SMAD4, BTK, ERCC6, ZNF627, SIN3A, BMP2K, MAPK3, ARID4B, ZNF713, ZFPL1, POLR1H, KLF15, ZNF75A, STK32B, ZNF649, HOXA13, ZNF121, C1D, MYO3B, CREB1, VRK2, SF1, TLK2, ZNF135, MAPKAPK5, HIPK2, PTMA, ABR, ZNF160, GCM1, ZNF510, ZNF577, PDK4, NTRK1, CSNK2A1, CLK2, GMEB2, TCF20, ETS2, ZNF462, TP53, ELF4, NRBP2, STYK1, TAOK3, FOXP3, EN2, ZNHIT3, SUPT5H, ZNF317, ZNF250, E2F6, PML, HIPK1, TULP3, MAP2K6, POLR2A, MYF6, SGK1, RFX3, PAPOLB, DLX5, NFKBIL1, CTNNBL1, ZSCAN4, TCEA3, DTX1, BMPR1A, NFIX, SMARCA2, PAK4, ZNF283, FOXF1, PAX4, ZNF573, SNAI3, ZSCAN1, ATF5, ZNF383, CXXC1, E2F4, BRSK1, ID2, ATRX, ZNF700, ANKRD22, CDK18, ZNF263, SSX1, TBX1, PIAS1, PHF5A, USF2, CDK12, MAPK7, PSKH2, TCF7L1, FOXH1, PHB2, HDGF, HOXB8, YAF2, MBD1, ZHX1, MAP3K15, DLX4, ESR1, ERBB2, CHURC1, TLE2, ZAP70, MAST4, CLK4, ARID4A, DMRT2, TRIM31, ZNF675, FOXJ3, NAP1L2, PRKCQ, TEC, TEX14, MDM4, ARX, NCOR1, ZNF8, SMAD1, TIE1, SUPT16H, HAND2, MBD2, MAP2K1, MAPKAPK2, FOXC2, GTF2H2, MAP3K3, TCEA2, HMGN1, ZNF26, HUNK, TCFL5, ZNF229, NR3C1, GABPA, ASB8, BMX, ZNF43, ZNF596, SNRK, HASPIN, GLI1, NR1H3, ZFP90, NCOA3, NDN, ZNF92, JAK2, IRAK3, CBX2, EPHA5, OLIG3, MTA2, ULK1, RNPS1, NUAK2, GTF2IRD1, NKX2-2, IRAK1, ZNF471, RARB, ERCC3, GTF2A2, KALRN, PTF1A, DMRT1, BARX1, PAN3, INTS12, ZNF404, PXK, ERG, ZNF264, RNASEL, HNF4G, TGIF2, SREBF1, PITX2, SHPRH, TCF7, CITED1, MAFF, EED, ZNF544, SBK2, FOXN4, HDAC5, SIRT7, PHF10, SOX7, PRKAA1, ZNF208, CAMK1D, TESK1, NEK4, ZNF550, CEBPZ, CTDP1, SNAPC4, POGK, NR4A1, PHF13, SIRT5, POLR2C, IRX2, TRPM6, TWIST1, ZNF431, ZNF556, DPY30, PAX9, IKBKB, PER1, RAI1, ZFP42, RFX5, LIMK1, HOXD3, GTF2H1, TGFBR1, MAP3K4, RPS6KB1, FOXD4, POU2F3, NR1H4, SMARCD3, ZBTB16, NHLH1, ZNF626, RIOK2, MYO3A, NFE2, MCM6, THRB, ESRRG, WEE1, CTCF, FOXF2, TAOK2, TWIST2, ZBTB43, PLK1, NR1D1, AATF, ZNF567, KLF10, NFX1, AR, TFAP4, MSC, ZSCAN2, DLX2, LHX5, ELOC, VHL, ZNF443, AFF4, ZNF300, RBMX, PIAS4, RNF4, CDKL3, POU3F2, GMEB1, FBXL19, NR3C2, TRIM16, EGFR, ING5, ZNFX1, NFATC1, GASK1B, NCOA2, FYN, ZNF239, TRIM28, IRF7, TNK1, ZBTB12, SYK, POU2F2, XAB2, RPS6KA2, ATM, ZNF143, ELL2, H1-4, NFATC3, H1-10, ASCC1, SSB, GABPB2, MLXIPL, NFE2L2, MATK, DSTYK, TRIB2, RIPK3, BRPF1, ELL3, EPHA4, TRIM33, CAMK2B, RB1, PLK2, NHLH2, ZNF74, WDHD1, DNMT3L, SCRT1, MASTL, EYA4, KHSRP, SHOX2, CREBL2, PAK5, EWSR1, SALL2, ID4, ZBTB20, NEUROD4, ZNF493, TRIP4, STAT6, AIP, TGFB1I1, CTR9, RET, SRPK3, DDR2, PCGF6, ARID3B, LZTS1, ZNF138, ZNF200, ZFP2, HOXA3, CAMK2G, EGR3, GFI1, ZNF501, ERN2, TAF11, XPC, PRRX1, GBX2, NPAS3, FOXC1, MTA1, TSHZ2, MAP3K2, RCOR2, STK17B, BRD7, ZNF70, TAF4B, ZNF24, FOS, MRTFB, ASCL2, YY1, PRDM5, GATA1, WNK2, BAZ1B, SPOCD1, SUZ12, ZNF408, ASB1, HMGA1, MKX, SIK3, EIF2AK4, NFE2L3, ZNF337, ZZZ3, NFYC, PHOX2A, DUX4, SKIL, BRD1, BRF1, ZBTB35, FOXD1, SMAD2, PIM1, MAFG, ZNF599, NR2F2, HOXA2, ZNF587, TAOK1, LCK, SLF1, PRDM9, MAPK12, MYCBP, OLIG2, AXL, AHR, SSX5, PKNOX2, PHF2, ZNF3, LMO4, GLIS3, ZNF81, MAP3K8, EP400, ZNF582, PDGFRA, RPS6KA5, ESR2, TFCP2, LHX9, CREG1, OVOL1, MAPK8, MAP3K1, BDP1, ERBB4, CNOT7, SND1, NFKB1, ZNF217, RBL1, PAX6, CDC42BPG, SSX3, ASB3, PER2, NRK, CDX2, ZNF490, MARK3, ZNF174, EPHA2, ZNF444, PGR, KNTC1, ZNF274, E2F8, CBX3, HTATSF1, ROR2, TULP4, ING3, BRD3, PIM2, EPC1, MSX1, TFEC, SMC1A, RLF, ZBTB3, RARA, TP53BP1, HOXA10, DACH2, ZNF597, ZBTB6, NR0B2, RPS6KA1, ZNF76, TRIM24, ZNF79, ZNF708, GATA3, ZNF557, MYBL2, ZDHHC9, ZNF221, ALPK1, STRADB, RBL2, ELK3, LBX1, CEBPG, SNRPD1, DENND4A, JUNB, MLLT10, NOCT, ZDHHC6, ZNF709, EPHB2, RFX2, ZNF35, SALL3, ZNF335, ONECUT1, ZFP64, ZNF281, MEF2A, STK40, ASCL1, ZNF564, SERTAD2, ZNF449, ERCC8, TCEAL1, ASB9, CEBPA, COIL, CSRP2, DPF2, ZNF669, CDK20, MAP2K2, RNF14, VAX2, PRKACG, SOX1, ZNF416, ABTB3, TRIP11, PQBP1, ZNF677, MAP2K7, MTF2, PRKCG, PRDM12, NR1H2, SLC2A4RG, ZNF257, PHF14, SIX4, GTF3A, PRP4K, TRPM7, ZNF610, POU2AF1, CDKL1, SRRM1, HNF4A, RORB, SP140, TSC22D1, GAK, ZNF285, RBBP7, VRK3, TIAL1, UHMK1, HOXB2, ASXL1, SOX21, SBK1, CNOT3, PTK6, MEIS3, ZNF483, L3MBTL2, ZNF23, SPIB, ALX4, KDR, CEBPB, MAP4K3, KLF12, ZNF417, RBAK, SNAI1, ELK4, NEUROD6, ZNF639, POLR2I, ZNF568, HOXD12, ZFPM2, HOXC10, NEK3, HOXC8, ZNF324, PDIK1L, CDC5L, APC, IKBKG, GATA2, PRKX, ZNF37A, ULK4, STK38, POLR2D, SRCAP, CRAMP1, PRDM8, TTK, DLX1, RUNX2, JDP2, JMY, ARAF, FLT3, ZIC2, DDR1, RGS14, JRK, CDC42BPA, PHTF1, RAX, BIN1, DYRK1A, ZNF593, HMG20B, RPS6KB2, NFIA, CDK19, E2F2, FOXM1, RNF2, ING4, GLI3, NTRK3, DMPK, POLR3F, ELOA, VDR, HSF4, ZNF34, ZNF83, PLK4, ZNF500, PKDCC, ING2, INSR, CHD2, RUVBL1, MEF2D, ARID5B, ZFHX2, TRIM5, TCF19, TLE5, BOLA1, GTF3C2, COPS5, ZNF695, POLR2H, ZNF420, PTK7, USF1, PTTG1, CREB3L1, KDM2A, POLR2K, PSIP1, HOXD9, ZNF33A, ISL2, ZNF343, MLX, HOXA4, EIF2AK3, NR1I2, SOX10, NFKBIA, HABP4, TARBP1, PDK1, GRHL1, ZNF223, PAK2, MED4, TLE6, FANK1, NFAT5, STK33, IRF8, NEUROG1, ZNF502, ZNF155, BRWD1, TLX2, PMS1, ABL2, HOXC13, SMAD9, ROR1, CSNK1G3, GTF3C1, ZNF613, MAML3, ULK2, MAP3K12, HMGA2, RERE, FOXP2, MAPK10, PAX3, HSFY1, MAPK4, EGR2, ZNF202, EPHB4, LMTK3, FOXE1, POLR3C, PKNOX1, ZNF426, EIF2AK2, STK39, SCRT2, ZNF559, TAF13, TFAP2D, ZNF142, GTF2F1, ZNF277, TAF6, ETV1, ZNF354A, CSNK1D, MELK, ZKSCAN1, ZNF410, BRPF3, NEUROD2, CLK3, MITF, ZNF146, HOXB9, MYC, SALL4, ZNF554, ZNF394, PPAN, OBSCN, DR1, FOXA2, ZNF71, ZBTB25, DDX5, DDX54, CDK17, ADCK2, TOP2B, NFKBIB, SIRT1, CDC7, SRPK1, ANKZF1, SCML1, ZSWIM4, CDC42BPB, LATS1, BTG1, PAX1, PROP1, GRK3, ID1, PNN, JMJD1C, ASB4, NPAS1, MAP4K2, PARN, ROCK1, LTK, STK4, MAP3K7, PHF7, MYF5, GTF3C4, DPF1, ZFP30, ZNF207, MAZ, ZNF571, CTBP1, HOXC12, NEUROD1, DEDD2, IRF1, TSSK3, TBXT, ZNF100, PDPK1, MCM2, HOXB3, BTAF1, GTF2A1, PHF19, UBN1, ZNF134, FOXA1, CREB3, GTF2I, SP110, KHDRBS2, STK3, TAF5, ELF5, SSRP1, ZDHHC2, SP7, CDX4, ARID3A, PWP1, FOXD3, TEF, ZNF17, MUSK, TNFAIP3, SMARCB1, ANKRD10, CBX8, BRD2, GZF1, ARID1B, FAM20A, HIC2, MNT, PRRX2, ZNF2, HOXB5, TOE1, ZNF395, HMGN2, ZBTB17, TBPL1, PIK3R4, EP300, TRIM21, ZNF469, ZBTB39, PIAS2, H1-2, ZNF273, POLR3A, HDAC9, IRX1, NR2C2, SNAPC5, NEK11, ZFP1, SUPT7L, SMAD3, ZNF671, APEX1, STK31, MSX2, THRA, STK35, STK36, MED31, NPM2, CSNK1A1L, NME5, H2BC21, NPM1, BLK, NR2F6, SAP18, ZFP37, LMO2, ZNF304, NR5A2, KAT5, TCF21, TBX4, WDR5, SCML2, SOX4, YEATS2, PRAG1, BRD4, TESK2, MAX, ADCK5, MAST1, TBL1X, NKD2, MXI1, ZNF22, ZNF354C, ETV7, ZNF16, TMF1, ZNF226, TSHZ1, XRCC3, ZNF267, RFXAP, PHF1, ISL1, ZNF341, KLF6, RXRB, EDF1, ECD, XRCC6, SFPQ, CRX, RING1, LMX1B, ROCK2, ERBB3, ZNF154, ANKRD30A, NMI, ILF2, TAF9, FEV, KLF2, VGLL2, PNCK, HOXD10, KIT, ZNF519, REXO4, NFIB, ZNF507, SNAI2, ZNF7, PAX5, STK10, VCY, ATOH1, SNIP1, MCM5, ZNF488, JUND, CENPB, NME4, HDAC1, SIX2, SMARCA4, DCP1A, PKN1, SPIC, POLR3E, CRY1, CSRP3, MST1R, LRRK2, RELA, ID3, ZNF136, POU3F1, SRPK2, ZIM2, ZNF319, TSSK1B, ZNF467, ZNF419, CITED4, MET, IRX5, ZNF397, DCLK3, TAF7, MAML1, SLA2, ZNF350, FOXA3, RPS6KL1, RELB, POLR2E, ZDHHC21, BMPR1B, TRERF1, MAP2K3, POU3F3, KCNIP3, TCF4, MAP4K1, ASCL3, DMAP1, RPS6KA6, BACH1, MAP3K13, LATS2, SCMH1, MECP2, AKT2, REL, SKI, ZNF19, ZNF407, SGK2, SMAD6, TP53RK, MAPK11, TXK, CDX1, CDKL4, GTF2H3, VAX1, ZNF292, MAPK1, ZNF165, NFIL3, TRIO, ZNF175, SCAND1, MAK, NAP1L3, TSHZ3, TAF12, SSBP4, POU4F2, ESRRB, SUFU, BTG2, JAK3, TTN, CALCOCO1, NPR2, NR2F1, TRIM15, RREB1, ANKRD1, SATB1, ZNF114, PINK1, PRDM10, HMGB2, SP4, ATF6, STK16, DNMT1, GRK4, SOX3, SCYL2, CSF1R, NSD2, MERTK, NPAS4, ZNF32, ZNF624, HOXA7, E4F1, CIC, EZH1, ANKRD33, HHEX, H2BC5, SOX17, HAND1, RIOK3, ERCC2, PHF6, POU4F1, SIRT3, TSG101, ZNF578, SMAD7, HMG20A, CDK4, FOXQ1, NPAS2, KSR1, COPS2, POLR2B, ATF1, CAMK1, ILF3, ASB10, TAF10, MAP3K20, PASK, MYT1L, MYLK4, HDAC4, BZW1, ZNF276, LDB1, PHKG2, CDK13, NONO, ZNF212, TIGD4, ZNF585A, RAI14, HEXIM1, NRBF2, SERTAD3, PAK3, RIOK1, POLR3B, SIN3B, ZNF524, ACVR2B, WBP11, ZNF358, CDK16, FAM20B, PHKG1, TOB1, LHX1, DCLK2, TEAD3, ELOB, VENTX, STAT3, ILK, ALX3, ZNF30, MED6, BAZ1A, SP100, HOXD4, ZNF140, FOXL2, LYL1, GTF2H4, FUBP1, CAMKV, NAB2, MARK2, PYGO1, ZNF547, ELK1, ZFP36, NOTCH2, LHX4, ELL, ACVR2A, PDCD11, NR2C1, MAF, RAF1, MAP3K10, TBX19, FRK, FUS, DEAF1, RAD51, SNAPC3, ZNF430, TLX1, PRKCE, MAPK14, BACH2, CASZ1, SSBP2, CREB3L4, CHEK2, ZNF334, ZNF189, HTATIP2, TFEB, RIPK4, RUNX1T1, CBX7, IKBKE, NFYA, TAL1, NKX3-1, REST, RAD21, SP3, TBX3, EBF2, HEY1, KLF9, KLF5, ZNF248, ETV2, ZNF124, ZNF479, ANKRD49, TDRD3, ASH2L, CDK14, ANKRD45, AEBP2, ELOA2, SMARCC1, WWTR1, ZNF254, BARHL2, TSC22D4, NKX2-3, ZNF436, DCLK1, ZBTB10, TSSK6, LMTK1, ZNF595, ZFP41, MCM4, MYB, GTF2B, TBP, MYLK, HSF1, EIF5B, IRF2BP1, SOX15, POLR3K, GRK5, DYRK3, GSK3B, YBX1, ZNF546, HMGB4, EVX1, RXRG, EHMT1, MEIS1, EBF3, DMRTA1, ZNF366, HCK, SPI1, NOTCH1, ZNF439, SRMS, ZNF232, IRF4, STK17A, PAPOLA, TFE3, MTA3, IRF5, MYOG, WHR1, CEBPE, ETV6, HEY2, RIPK2, SMAD5, H1-5, ACVR1B, PHOX2B, STAT4, SOX14, PCGF2, CERT1, SPZ1, TCERG1, PPARG, E2F3, ZNF549, ZNF44, SUPT6H, TRIM22, GATA5, SERTAD1, ITK, SAP30, SUB1, MLXIP, MAP3K9, SIRT4, ZNF707, PBX3, STAT5A, SOX9, TRRAP, MBD3L1, RPS6KC1, CNOT6, FASTK, ZNF227, ULK3, ZNF157, HES4, ZFP57, PAX8, PRKACA, INSM1, PEG3, TAF6L, THRAP3, PRKAA2, PCBD2, ABL1, PRKCZ, POU3F4, ZNF688, LRRFIP1, NRBP1, ZBTB32, MEOX1, ASB6, XRCC5, BTF3, ANKRD7, SP8, TARDBP, NCOR2, TCF7L2, ASH1L, ING1, PLK3, NR4A2, RARG, GSK3A, TTBK1, PER3, EN1, ZNF451, GLIS1, TCF3, BCL11A, RYBP, ZNF551, EPHA1, TP73, TBC1D22A, PRDM16, H2BC11, CHUK, EPAS1, ZNF382, EPHA8, ZNF441, ZNF513, MAFA, BRIP1, PHF8, FOXB1, TBX21, ZNF141, PNRC2, FGFR3, PRKG1, ZBTB40, CIITA, KLF14, HOXD11, ELF2, PBX1, ZNF326, TRIP13, NPR1, BOLA2, EPHB3, ZNF585B, APBB2, TLK1, ATF4, DIP2C, H2BC15, DMBX1, TFAP2E, PDGFRB, MYT1, PLAGL1, AKT3, RORC, FOXD4L4, TAF4, FOXD4L1, CSNK1G1, MAP3K5, ZNF584, SPEN, NLK, ZNF41, NCOA5, ELF1, ZNF287, ST18, INSRR, IRF6, MKNK2, GATA6, KLF7, RPS6KA4, BBX, PRKG2, BNC1, ZNF565, CDK1, RBM14, TFDP3, CAMKK2, MEF2B, ZNF442, GFI1B, PROX1, ZNF10, DMRT3, ELAVL2, ZNF429, DHX38, ZNF148, ZNF222, DMRTB1, PREB, POLR3H, CNOT2, RXRA, PLRG1, ZNF302, ZNF473, ATF7IP, ZDHHC13, FOXL1, GATA4, GLI4, RFC1, POU6F2, ZFP62, MAPK13, ARNT, GRK1, ZNF177, H2BC3, ZFP91, ZFX, TCF15, HIF3A, BCKDK, ZNF496, ADNP, PHF3, ZNF679, CDK2, GLIS2, ZNF714, PBX4, ANKRD2, NFYB, CAMKK1, NFRKB, MXD3, ZNF514, PKN2, ZBTB5, HOXB4, GON4L, WT1, YEATS4, HAX1, ZNF540, MED8, LDB2, DAPK3, CDK8, ZNF311, SOX30, SETDB1, STAT2, SNRPB, CITED2, ADCK1, ETV4, AIRE, MTOR, XBP1, STK11, ZNF446, LZTR1, BRCA2, ZBTB11, RFX1, MOS, CNOT4, FOXE3, H1-3, TSSK2, STAT1, L3MBTL4, FLT4, ZNF875, CDK5, GCM2, PAPOLG, CHEK1, MEF2C, GTF2F2, SRF, PA2G4, PCBD1, ZNF623, DACH1, PKMYT1, CSNK2A2, MBD3, PAK6, IRF2, ZDHHC7, FOXP4, SMARCE1, ZNF234, PYGO2, EPHB1, ZNF747, ZNF211, MAP4K5, BMAL2, NSD1, ZNF256, CAVIN1, ZHX3, HIPK4, KLF8, TBX22, HES7, TFDP1, CASK, GSC, ZIM3, LHX3, HIRA, SSX4, PPARD, CTNNBIP1, DPF3, PKN3, ZNF101, ZNF205, DAPK2, MYBL1, GTF3C5, EGR1, STRADA, HES6, ANKS3, PIAS3, YTHDC1, SP1, PRDM14, NFE2L1, NCOA6, CBFA2T2, DBP, LYN, ZNF84, BRCA1, KDM5A, MRTFA, TIMELESS, PRDM13, MIXL1, DEK, ETS1, ONECUT2, TAX1BP3, JARID2, PLAG1, CBFB, ZBTB24, CDKL5, HSBP1, CDK6, SIK2, CIT, RORA, AFF1, PRDM1, MEIS2, ZBTB7A, ZNF689, FOSL1, ZDHHC16, POU5F1, HCLS1, DAXX, ZNF641, TRPS1, CDKL2
